Paper: PMC6223043
Gene lists read by software from the paper's tables and supplementary files (Rummagene). Names were converted to human gene symbols, whatever the organism studied; row order is not kept.

Column: 40478_2018_625_MOESM5_ESM.xlsx-LD_Analysis-Unnamed_5
Caption: it should be noted that SIRT6 has at least three reported enzymatic activities: deacetylation [**5**]  nAChRs and SIRT6 interaction analysis. (XLSX 274 kb)
Genes (5): CHRNB3 CHRNB4 CHRNB2 CHRNA6 CHRNA4
